Source: Rummagene, which extracts columns of genes from supplementary tables. Genes are given as human symbols even where the study used another organism, and not in the table's order.

Genes (1081): AASDH, AASS, ABCA10, ABCA6, ABCA8, ABCC9, ABI3BP, ABL1, ACAN, ACKR3, ACOX2, ACSS3, ACTA2, ACTG2, ACTN1, ACTR10, ADAM33, ADAMTS1, ADAMTS10, ADAMTS12, ADAMTS14, ADAMTS2, ADAMTS4, ADAMTS5, ADAMTS7, ADAMTS8, ADAMTSL1, ADAMTSL3, ADAMTSL4, ADCY3, ADCY5, ADGRA2, ADGRD1, ADGRL3, ADH1B, ADH5, ADORA1, AEBP1, AGT, AGTR1, AKAP12, AMPH, ANAPC4, ANGPT1, ANGPTL1, ANGPTL2, ANKDD1A, ANKRD35, ANTXR1, ANTXR2, ANXA5, ANXA6, AOC3, AP2M1, APCDD1, APLP2, APOD, APOE, APOL4, AR, ARHGAP20, ARHGAP28, ARHGAP6, ARHGEF17, ARHGEF25, ARID5B, ARL3, ARL6, ARMC9, ARMCX1, ARMCX2, ARNT, ARSI, ARSK, ART5, ASPA, ASPN, ASTN1, ATF1, ATP10D, ATP1A2, ATP1B2, ATP6AP2, ATP8B2, ATRAID, AVPR1A, AXL, AZI2, B3GALNT2, B3GNT9, B4GALNT1, BAG2, BARX1, BBS5, BCAS3, BCHE, BCL6, BCORL1, BEND6, BGN, BHLHE22, BHMT2, BICC1, BMP4, BMP5, BMPER, BMPR1A, BNC2, BRD3OS, BRF2, BRK1, BRMS1L, C10orf88, C11orf58, C11orf68, C11orf96, C19orf12, C19orf44, C1QL1, C1QTNF1, C1QTNF2, C1QTNF3, C1QTNF4, C1QTNF7, C1R, C1RL, C1S, C1orf21, C1orf216, C22orf31, C3, C7, C8orf88, CABIN1, CACNA1G, CACNB1, CADM3, CALCOCO1, CALD1, CALHM2, CALHM5, CALM2, CALU, CAMKK2, CAP2, CASC3, CASQ2, CAV3, CAVIN3, CBLN3, CBX1, CBY1, CC2D2A, CCDC102A, CCDC102B, CCDC13, CCDC3, CCDC71L, CCDC74A, CCDC8, CCDC80, CCL11, CCL13, CCL19, CCL2, CCL8, CCN1, CCN2, CCN4, CCNI, CCS, CD248, CD302, CD63, CD81, CD99, CDC37L1, CDH11, CDH6, CDIPT, CDK4, CDKN2C, CDO1, CEBPB, CEBPD, CENPP, CEP57L1, CEP63, CERCAM, CFD, CFH, CFL2, CH25H, CHD9, CHEK2, CHRD, CHST14, CHSY3, CIBAR1, CILP, CIRBP, CLEC11A, CLIP3, CLIP4, CLMP, CLN5, CMYA5, CNBP, CNN1, CNPY4, CNTFR, CNTN4, CNTNAP1, COL12A1, COL13A1, COL14A1, COL18A1, COL1A1, COL1A2, COL3A1, COL4A5, COL5A1, COL5A2, COL5A3, COL6A1, COL6A2, COL6A3, COL8A1, COL8A2, COL9A1, COLEC11, COLEC12, COMP, COPS8, COPZ2, CORO2B, COX4I2, COX6A2, COX7A1, COXFA4L2, CPED1, CPQ, CPXM1, CRISPLD2, CRTAP, CSPG4, CSRP1, CSRP2, CTDSP2, CTSF, CTSK, CTSO, CUEDC2, CUL1, CUTC, CXCL12, CYGB, CYP39A1, CYP7B1, CYS1, CYTH3, CZIB, DAAM2, DACT1, DACT3, DCLK1, DCN, DCTN6, DDAH2, DDR2, DEGS1, DENND2A, DENND2B, DES, DESI2, DGKB, DGUOK, DHX29, DIAPH2, DIO3, DIXDC1, DKK3, DLG2, DMD, DNM1, DPT, DRD1, DSEL, DSTN, DTWD1, DYNC2H1, DZIP1, EAPP, EBF1, EBF2, ECM2, ECRG4, EDIL3, EDNRA, EDNRB, EEA1, EEF1AKMT1, EFCC1, EFEMP1, EFEMP2, EFHD1, EGFLAM, EHD2, EID1, EIF3G, ELANE, ELN, EMC4, EMID1, EMILIN1, EMILIN3, EML1, ENHO, ENOX1, ENPP6, EPB41L2, EPC2, EPHA3, EPHA7, EPHX1, EPN2, ERCC6L2, ERGIC2, ESD, EVC2, EXT2, EXTL2, F2RL2, FADS1, FAIM2, FAM13C, FAM162B, FAM180A, FAM204A, FAM20C, FAM216A, FAM228B, FAM229B, FAM76A, FAM8A1, FAXDC2, FBH1, FBLN1, FBLN2, FBLN5, FBLN7, FBN1, FBXO17, FBXO21, FERMT2, FERRY3, FEZ1, FGF10, FGF7, FGF9, FGFR1, FGFR4, FHL1, FHL5, FIBIN, FIGN, FILIP1L, FKBP10, FKBP7, FLNA, FLNC, FLRT2, FMO3, FN1, FNDC1, FNDC3B, FOS, FOXC2, FOXF1, FOXF2, FOXL1, FOXO3, FOXP2, FOXS1, FRA10AC1, FRZB, FST, FSTL1, FSTL3, FUCA2, FXYD1, FXYD6, FYCO1, FZD1, FZD7, GABRA2, GALNS, GALNT16, GALNT2, GAS1, GDF11, GEM, GFPT2, GFRA1, GGT5, GHR, GINM1, GJA4, GJC1, GLG1, GLI1, GLI2, GLIS1, GLIS2, GLP2R, GLT8D1, GLT8D2, GNAL, GNPDA2, GOLIM4, GOLT1B, GOPC, GPAT2, GPC4, GPC6, GPNMB, GPR158, GPR162, GPR176, GPR20, GPR63, GPX3, GPX7, GPX8, GREM1, GRID2, GRK5, GSTM5, GUCY1A1, GUCY1A2, GUCY1B1, GULP1, HAAO, HAND2, HAPLN1, HAS1, HAS2, HCFC1R1, HES4, HEY2, HEYL, HGF, HHIP, HIC1, HIGD1B, HNRNPH3, HOXA3, HOXA4, HOXA5, HOXB2, HOXB6, HP1BP3, HPF1, HPSE2, HRC, HS1BP3, HSD11B1, HSPB2, HSPB6, HTR2A, HTRA1, HTRA3, IFT52, IFT81, IGDCC4, IGF1, IGFBP5, IGFBP6, IL11RA, IL17B, IL17D, IL6, ILK, INAFM1, ING4, INTU, IP6K3, IPO9, IRAG1, IRF2BPL, ISL2, ISLR, ITGA11, ITGA8, ITGB1, ITGB1BP1, ITGB3, ITIH3, JMJD8, JPH2, JUN, JUNB, KANK2, KANSL1L, KAT5, KATNA1, KCNA5, KCNAB1, KCNE4, KCNH1, KCNIP3, KCNJ8, KCNMB1, KCNMB4, KCNS2, KCTD10, KCTD6, KHDRBS3, KIAA0040, KIAA1586, KIAA1614, KIAA1755, KIF7, KIRREL1, KITLG, KLF9, KLHL23, KLHL26, KLHL42, KREMEN1, LAMA2, LAMA4, LAMB1, LAMB2, LAMC1, LAMC3, LANCL1, LARP6, LASP1NB, LCAT, LDB3, LGALS1, LGI4, LHFPL6, LIN7A, LINGO1, LMO3, LMOD1, LOX, LOXL1, LOXL2, LOXL3, LPAR1, LPAR4, LPP, LRCH2, LRFN5, LRP1, LRPAP1, LRRC15, LRRC2, LRRC4B, LRRN4CL, LSAMP, LSP1, LTBP1, LTBP2, LTBP3, LTBP4, LUM, LZTS2, MAF1, MAGED2, MAGEH1, MAMDC2, MAN1C1, MANBAL, MAP1A, MAP1LC3C, MAP3K20, MAP3K7CL, MAP7D3, MAPK10, MARVELD1, MASP1, MATN2, MATN3, MCAM, MEDAG, MEIS3, MESD, MFAP2, MFAP4, MFAP5, MFF, MFGE8, MGP, MICU3, MINDY2, MLH3, MMD, MMGT1, MMP11, MMP14, MMP2, MMP23B, MN1, MOCS1, MORF4L1, MPG, MPV17, MPZ, MRC2, MRFAP1, MRGPRF, MRNIP, MSC, MSRB2, MSRB3, MT1A, MUL1, MUSK, MUSTN1, MXRA7, MXRA8, MYC, MYH11, MYL3, MYL9, MYLK, MYOC, MYOCD, NAALAD2, NAP1L3, NAV3, NBL1, NCAM2, NDN, NDNF, NDUFAF3, NEGR1, NEXN, NFATC4, NFIA, NFIC, NGF, NHLRC4, NID1, NID2, NKAPL, NKD2, NLGN1, NLGN2, NLGN4X, NME4, NME7, NNMT, NOTCH3, NOVA1, NPR2, NR2F1, NR4A1, NREP, NRG1, NRIP2, NT5C3B, NTF3, NTN1, NTRK2, NTRK3, NUCKS1, NUDT10, NUDT4, NUMBL, NUPR1, NXPH3, OAF, ODAD3, OGN, OLFM2, OLFML1, OLFML3, OMD, OMG, ORAI3, OSBPL6, OSR1, OSR2, P3H3, P3H4, P4HA1, P4HA2, PABPC5, PACRGL, PALLD, PALM2AKAP2, PAMR1, PARK7, PARVA, PCDH18, PCDHB11, PCDHB12, PCDHB15, PCDHB16, PCDHB7, PCDHGB6, PCNP, PCOLCE, PCOLCE2, PCYOX1, PDE1A, PDE3A, PDE5A, PDGFD, PDGFRA, PDGFRB, PDGFRL, PDK4, PDLIM2, PDLIM3, PDLIM7, PDPN, PDZRN3, PEAK1, PEG3, PGF, PGR, PGRMC1, PHAX, PHLDB1, PIANP, PID1, PIEZO2, PIGC, PIGK, PIH1D1, PIP4P2, PITX2, PKD2, PKIG, PKNOX2, PLA2G5, PLAC9, PLAT, PLAU, PLBD2, PLEKHH2, PLN, PLOD1, PLPPR4, PLTP, PLXDC1, PODN, POGLUT2, POGLUT3, POLR2M, POSTN, PPIB, PPIL4, PPP1R12A, PPP1R12B, PPP1R14A, PRELP, PRICKLE2, PRKAR2B, PRKG1, PRNP, PROCR, PRR16, PRRG3, PRRT1, PRRT2, PRRX1, PRRX2, PRTFDC1, PSMC3, PSMF1, PTCH1, PTEN, PTGDR2, PTGDS, PTGER1, PTGER2, PTGES, PTGIR, PTGIS, PTH1R, PTP4A3, PTPDC1, PTPRA, PTRH2, PTX3, PYGM, PYGO1, RAB28, RAB34, RAB3IL1, RABL2A, RADIL, RANGRF, RARRES2, RASL11A, RASL12, RASSF8, RBBP7, RBM12B, RBM42, RBMS3, RBPJ, RBPMS, RCAN2, RCN3, RCVRN, RDH14, RECK, REM1, RERG, RERGL, RFTN2, RGS16, RGS22, RGS5, RGS6, RGS7BP, RGS9, RHBDF1, RHOBTB3, RING1, RIPOR3, RNF112, RNF146, RNF217, RNF25, RNH1, RO60, ROR2, RORB, RRAGA, RRAGB, RRAS, RSPH9, RSPO1, RSPO3, RTL8C, RTN2, RXRG, RYR2, S1PR2, S1PR3, SACS, SAE1, SALL1, SALL2, SAMD11, SAMD14, SAMD4A, SAR1A, SBDS, SCARA5, SCARF2, SCN2B, SCN7A, SCUBE1, SDC2, SDK1, SDK2, SEC22A, SELENOM, SEMA3A, SEMA3C, SEMA3D, SEMA5A, SEPTIN11, SEPTIN4, SEPTIN7, SERPINF1, SERPING1, SERPINI1, SETD7, SFRP1, SFRP2, SFRP4, SGCA, SGCB, SGCD, SGCE, SGCG, SH3BGRL, SH3D19, SH3RF3, SHISA3, SHISA4, SHISAL1, SIVA1, SIX5, SKP1, SLC16A4, SLC17A7, SLC19A2, SLC22A3, SLC23A2, SLC2A4, SLC35F1, SLC38A6, SLC39A13, SLC45A1, SLC9A9, SLIT2, SLIT3, SLITRK4, SMARCD3, SMG6, SMIM3, SMIM7, SMN1, SMO, SMOC2, SMTN, SMTNL2, SMYD4, SNAI2, SNAPC2, SNCAIP, SNUPN, SNX17, SNX21, SOD3, SORBS3, SOX5, SOX6, SPART, SPOCK1, SPON1, SPON2, SPSB1, SRPX, SSB, SSBP2, SSC5D, SSPN, STOX1, STRN3, STX2, SVBP, SVEP1, SYDE1, SYNDIG1, SYNE3, SYNGAP1, SYNM, SYNPO2, TAF12, TAF6, TAF9B, TAGLN, TBC1D2B, TBX2, TCAF1, TCEA2, TCEAL1, TCEAL4, TCEAL5, TCEAL7, TCEAL8, TCEAL9, TCF21, TCTN1, TEKT3, TENM1, TEX11, TFPI, TFPI2, TGFB1I1, TGFBR3, THAP3, THBS2, THBS3, THOC5, THY1, TIMP2, TIMP4, TIPE3, TLN1, TM2D1, TMEFF2, TMEM100, TMEM106B, TMEM108, TMEM119, TMEM128, TMEM161A, TMEM176A, TMEM176B, TMEM200B, TMEM200C, TMEM255A, TMEM35A, TMEM45A, TMEM47, TMEM50B, TMEM59L, TNFAIP6, TNFSF12, TNNT3, TNRC6C, TNS1, TNXB, TOR1AIP1, TPM1, TPM2, TPST1, TRABD2B, TRIL, TRPA1, TRPC1, TRPC3, TRPC6, TSHZ3, TSPAN11, TTBK2, TUBE1, TUBG2, TULP3, TUSC1, TWIST1, TWIST2, TWSG1, UBA2, UGGT2, UNC50, UNC5C, UROD, USE1, USP51, VASH2, VASN, VAT1L, VCAM1, VCAN, VCL, VEGFD, VGLL3, VIPR2, VIT, VKORC1, VPS11, VSTM2A, VSTM4, WDR19, WDR27, WDR75, WFDC1, WLS, WNT2B, WNT6, WTIP, YIPF5, YPEL4, ZBTB16, ZBTB20, ZBTB47, ZC3H6, ZCCHC24, ZFHX3, ZFHX4, ZFP82, ZFR, ZFYVE21, ZNF106, ZNF208, ZNF302, ZNF333, ZNF34, ZNF503, ZNF532, ZNF536, ZNF540, ZNF565, ZNF575, ZNF70, ZP1
Column: cd-22-0824_supplementary_table_s2_suppst2.xlsx-13-GeneName
Caption: This table contains marker genes identified in each cluster of cells  Click here for additional data file

Genes (425): ACADM, ACADSB, ACAT1, ACSL3, ACSS1, ADA, ADSS1, AHCYL1, AIFM1, AK1, AK3, AKR7A3, AKT1, ALDH1A1, ALDH6A1, ALKAL2, ANAPC13, ANGPTL3, ANKMY2, APIP, APOBEC2, APOO, ARHGEF28, ATF7IP2, ATP1B1, ATP4A, ATP4B, ATP5F1A, ATP5F1B, ATP5F1C, ATP5F1E, ATP5MC1, ATP5MC2, ATP5MC3, ATP5ME, ATP5MG, ATP5MJ, ATP5PD, ATP6V1A, ATPAF1, AUH, AURKAIP1, B3GALNT1, BCAT2, BCCIP, BCKDHB, BECN1, BMPR1B, BOLA2-SMG1P6, BOLA3, BTBD3, BTF3L4, C1D, C2CD2, CA8, CAPN13, CCNG1, CDC42EP1, CEP70, CHCHD10, CHCHD2, CHCHD3, CHCHD4, CHCHD6, CHPT1, CHRM3, CHST3, CIAO2A, CIAPIN1, CIART, CKB, CKM, CKMT2, CLIC6, CMBL, CNTD1, COA3, COBLL1, COMMD6, COPRS, COQ8A, COQ9, COX10, COX14, COX17, COX4I1, COX5A, COX5B, COX6A1, COX6B1, COX6C, COX7A2, COX7A2L, COX7B, COX7C, COX8A, COXFA4, CPA2, CPEB4, CRLS1, CS, CSTF1, CTIF, CYB5R1, CYC1, CYCS, CYSTM1, DBT, DDT, DDX52, DGLUCY, DIAPH3, DLD, DMAC1, DNAJC19, DNAJC4, DUSP19, DUSP4, EBAG9, ECH1, ECHS1, ECI1, ECI2, EEPD1, EIF5A2, ENDOG, EPN3, ESRRG, ETFA, ETFRF1, ETNPPL, EZR, FAHD2B, FAM107B, FAM162A, FGD4, FH, FKBP4, FOXRED1, FRMD1, FUNDC1, FUNDC2, FUT1, FXN, FXYD4, G0S2, GABARAPL1, GBGT1, GCSH, GHITM, GLOD4, GLRX5, GLUL, GMNN, GMPR, GOT1, GPR155, GPRC5C, GREM2, GRHPR, GRPEL1, GRSF1, GSTA3, HACD1, HADH, HDAC3, HDDC2, HINT2, HMGCL, HOMER2, HPRT1, HSPA9, HSPD1, HSPE1, IDH2, IDH3B, IGFBP2, IMMP2L, INTS13, ISCA1, ISCA2, ISCU, IVD, KCNE2, KCNJ16, KCNQ1, KIAA1191, LAMTOR2, LAMTOR5, LDHB, LDHD, LHFPL7, LONP1, LRIG1, LRMDA, MACROD1, MAP3K21, MAP4K3, MARVELD2, MCCC1, MCCC2, MCEE, MCRIP2, MDH1, ME3, MEA1, MECR, MED25, MICALL1, MICOS10, MICOS13, MID1, MID1IP1, MMUT, MOCS2, MPC1, MRGBP, MRM3, MRPL15, MRPL32, MRPL33, MRPL34, MRPL39, MRPL41, MRPL42, MRPL45, MRPL46, MRPL50, MRPS12, MRPS18A, MRPS25, MRPS28, MRS2, MTARC2, MTFP1, MTIF3, MTMR2, MTRES1, MTURN, MTX2, NADK2, NAXE, NDUFA10, NDUFA13, NDUFA5, NDUFA6, NDUFA8, NDUFA9, NDUFAB1, NDUFAF1, NDUFAF4, NDUFB1, NDUFB2, NDUFB4, NDUFB5, NDUFB6, NDUFB7, NDUFB8, NDUFC1, NDUFC2, NDUFS1, NDUFS3, NDUFS4, NDUFS5, NDUFV1, NFE2L2, NFS1, NIPSNAP2, NIPSNAP3A, NMD3, NME5, NNT, NR0B2, NT5DC1, NUDT19, NUDT22, ODAM, OPN3, OSBPL9, OXCT1, OXSM, PALM3, PAQR5, PCCB, PDHA1, PDHB, PDHX, PDSS2, PDXK, PEX3, PEX7, PI4K2B, PIM3, PLEKHJ1, PLIN5, PLPBP, PNKD, PNPLA4, POLE4, POLI, PPCS, PPP2R1B, PPP2R3A, PPP2R5A, PRDX2, PRDX3, PRDX5, PRKAA1, PRKAB1, PRKACB, PRPS2, PSMA2, PTGER3, PTPMT1, PXK, PXMP2, RAB11A, RAB11FIP2, RAB4A, RAF1, RBM18, RBPMS2, RCHY1, REPIN1, REXO2, RGMB, RGN, RHOT1, RIDA, RNF10, RNF14, RNF5, RSAD1, SAMD13, SAMM50, SCO1, SDHB, SDHD, SERF2, SERPINA4, SH3BP4, SH3GL2, SH3YL1, SHARPIN, SIGLEC11, SIK2, SLC16A7, SLC25A3, SLC25A4, SLC25A5, SLC2A12, SLC60A1, SMCO4, SMDT1, SMIM20, SMS, SMUG1, SMYD2, SNX6, SOD1, SPAG7, SPECC1, SPG21, SPR, SPRING1, SPRYD7, SRP14, STARD10, STX12, STX8, SUCLG2, SULT2A1, SVIP, SWI5, SYNJ2BP, TAF8, TAX1BP1, TBC1D14, TBCA, TFR2, TGFBRAP1, THAP10, TIMM17A, TLCD4, TMEM116, TMEM126B, TMEM141, TMEM14C, TMEM161B, TMEM171, TMEM230, TMEM42, TMEM70, TMX2, TPCN2, TPD52L1, TRIB2, TRIM2, TRIM24, TRIM50, TRIM73, TSG101, TXNDC17, TXNRD2, UNG, UPRT, UQCC5, UQCC6, UQCR10, UQCR11, UQCRB, UQCRC2, UQCRFS1, UQCRH, UQCRQ, UROS, VDAC1, VRK1, WASF3, WDR3, WIPF3, WWP1, XPA, YARS1, ZCRB1
Column: cd-22-0824_supplementary_table_s2_suppst2.xlsx-15-GeneName
Caption: This table contains marker genes identified in each cluster of cells  Click here for additional data file

Genes (134): AAMDC, ADAM10, AKR1B10, AKR1C1, AKR1C2, ALDH2, AMTN, ANG, ANXA10, APH1A, ARHGAP42, ARID3B, ARPC1A, ASPHD2, ATG13, B4GALT5, BACE2, BAD, BCAR1, BCL2L13, BMP2, C19orf33, C1orf210, CA2, CAB39, CAPN9, CCDC88B, CIMAP1C, CLDN18, CLTC, CRPPA, CTSE, DHX35, DSG2, DYNLRB1, EFCAB14, EFNB1, ELF4, ELOVL6, ETNK1, F11R, F2RL1, FAM177B, FOXA3, FXYD3, FZD5, GCNT4, GKN1, GKN2, GPX2, GTF2E2, HACD3, HPGD, IFNGR2, INAVA, JPT1, KCNJ15, KCTD14, LASP1, MT1E, MT1G, MT1M, MT2A, NAB1, NADK, NELFB, NET1, NKX6-2, NLN, NQO1, NRAS, OTUD1, P3H2, PGAP4, PGRMC2, PIP4K2C, PKIB, PLA2G10, PLAC8, PLCD3, PLLP, PPIF, PROM2, PYGB, PYROXD1, RAB27A, RAB35, RAP1A, RBM47, RETREG3, RHPN2, RNASE1, RNF128, S100P, SAP30, SCP2, SEC61G, SELENBP1, SIDT2, SLC39A11, SLC39A14, SLC44A1, SLC44A2, SLC5A7, SLC7A8, SMIM14, SMIM22, SNX14, SOSTDC1, SOX21, SPINK1, SPTSSB, SSTR1, STK38, STK40, TAGLN2, TESC, TFF1, TFF2, TMBIM6, TMEM248, TMEM38A, TSPAN1, TST, UEVLD, VSIG1, WFDC3, YTHDF3, YWHAH, ZBTB7C, ZDHHC3, ZNF28, ZNF468, ZNRF2
Column: cd-22-0824_supplementary_table_s2_suppst2.xlsx-16-GeneName
Caption: This table contains marker genes identified in each cluster of cells  Click here for additional data file

Genes (111): ABCD1, ABCG2, ABHD12, ACAA1, ACOT8, ACY3, ADH4, AKAP19, ALPI, ANKRD9, AOC1, APOA1, APOA4, APOB, APOC3, AQP11, ASAH2, ATOX1, BCO1, BLOC1S1, C11orf24, C1QTNF12, C2CD2L, CDA, CDHR2, CEACAM1, CEBPA, CHMP2A, CIDEB, CIDEC, CREB3L3, CRYBG2, CYP2C9, CYP3A4, DEPDC7, DPP4, EDF1, ENPP7, ERICH4, ESPN, FAM13A, FAM32A, FBXO2, FKBP1B, FLVCR1, FMO5, GLO1, GLRX, GPA33, GSDMD, H1-2, H2AC6, HHLA2, HLA-A, IFI27, KALRN, LDHA, LEAP2, MEP1B, MMP15, MPP1, MUC13, MYL12B, MYL6, MYO15B, MYO5B, NPNT, NQO2, PEDS1, PLEC, PLIN3, PLS1, POLD4, PRAP1, PRR15, PRSS3, PSORS1C1, RAB17, RBKS, REEP3, RHOC, RHOF, RMDN3, RPS27L, SECTM1, SERPINA1, SLC15A1, SLC22A7, SLC2A5, SLC30A10, SLC3A1, SLC46A1, SLC6A19, SLC9A3, SULT1A2, TM4SF20, TM4SF4, TM4SF5, TMEM150B, TMEM37, TMEM92, TNFRSF1A, TOR1AIP2, TREH, TRIM15, UBE2V1, UGT1A1, VAMP8, VNN1, WDR1, ZER1
Column: cd-22-0824_supplementary_table_s2_suppst2.xlsx-17-GeneName
Caption: This table contains marker genes identified in each cluster of cells  Click here for additional data file

Genes (57): ACKR4, AKR1C3, ASL, AXDND1, C2orf72, CA1, CASK, CD55, CDH17, CDX1, CDX2, CEACAM6, CKMT1A, CPS1, CPT1A, EPCAM, ETHE1, GCNT3, GSKIP, GUCA2B, HNF4A, KRT8, LEKR1, LIMA1, LRFN4, MGST2, MGST3, MOB3B, MYRFL, NAT1, NCLN, NMUR2, OTC, PANK1, PHLDA2, PLCB3, PRELID3B, PRR15L, PSMB10, SEMA4G, SERPINB6, SHD, SIRT6, SLC25A24, SLC35A3, SLC35D2, SLC4A4, SLC52A2, SMPDL3B, SPPL2A, SRI, SULT1E1, THAP4, TMEM167A, TNFRSF11A, TSPAN3, TSPAN8
Column: cd-22-0824_supplementary_table_s2_suppst2.xlsx-18-GeneName
Caption: This table contains marker genes identified in each cluster of cells  Click here for additional data file

Genes (70): ACSM3, AFM, ARHGDIG, C16orf89, C5, CCKAR, CCNO, CCPG1, CELA3A, CHIA, CIMAP3, CREB3L4, CXCL17, CYP2C8, FBXL13, GALNTL6, GAMT, GDF15, GNMT, GP2, GPER1, HTR1E, IFRD1, IGFALS, KCNK15, KCNK2, KIAA1958, LEPR, LIPF, LRRC17, NBPF12, NDST3, NR2F2, PAIP2B, PDIA2, PDIA5, PDILT, PEBP4, PEX12, PGA3, PGA4, PGA5, PGC, PLAAT5, PLD6, POPDC1, POPDC3, RAMP1, RETREG1, RHOBTB1, RNF32, RNLS, SBSPON, SCTR, SCUBE2, SERP1, SIX1, SIX4, SLC16A10, SLC1A2, SLC43A1, SMIM19, SNTB1, SRPK3, SYCN, TGFB3, TMED6, TRIP11, UGT2B15, XYLT2
Column: cd-22-0824_supplementary_table_s2_suppst2.xlsx-19-GeneName
Caption: This table contains marker genes identified in each cluster of cells  Click here for additional data file

Genes (549): ABCA1, ACOT9, ACP5, ACRBP, ACTB, ACTR2, ADA2, ADAM17, ADAP2, ADCY7, ADGRE1, ADGRE3, ADGRG5, ADISSP, ADORA3, ADPGK, AGTPBP1, AGTRAP, AIF1, AKR1B1, AMPD2, AOAH, AP1B1, AP1S2, AP2A2, AP2S1, APOBEC3A, APOC1, AQP9, ARAP1, ARHGAP22, ARHGAP4, ARL8A, ARPC1B, ARPC2, ARPC3, ARPC4, ARPC5, ARRB2, ARSB, ASGR2, ATF5, ATG3, ATG4C, ATG7, ATP13A3, ATP2B1, ATP6V0D2, ATP6V0E1, ATP6V1B2, ATP8B4, BACH1, BASP1, BATF3, BCAT1, BCL2A1, BID, BLTP3B, C19orf38, C1QA, C1QB, C1QC, C1orf162, C1orf54, C3AR1, C5AR1, C5AR2, C9orf72, CACNA2D3, CACNA2D4, CALHM6, CAMK1, CAP1, CAPZB, CARD9, CASP1, CCDC170, CCDC88A, CCL18, CCL22, CCL3, CCL3L1, CCL4L2, CCR1, CCR2, CCRL2, CD14, CD163, CD163L1, CD1A, CD1B, CD1C, CD1D, CD1E, CD207, CD209, CD300A, CD300C, CD300E, CD300LB, CD300LF, CD4, CD68, CD74, CD80, CD86, CEACAM3, CEACAM4, CEP170, CFP, CHML, CHMP1B, CHRNE, CIITA, CISD2, CLEC10A, CLEC12A, CLEC4A, CLEC4D, CLEC4E, CLEC4F, CLEC5A, CLEC7A, CLEC9A, CLN8, CMKLR1, CMTM6, CNPY3, COLGALT1, COTL1, CPVL, CREBL2, CREG1, CSF1R, CSF2RA, CSF3R, CSGALNACT2, CST3, CTNS, CTSA, CTSB, CTSC, CTSH, CTSL, CTSS, CTSZ, CX3CR1, CXCL16, CXCL2, CXCL8, CXCL9, CYB5R4, CYBA, CYBB, CYFIP1, CYRIA, CYRIB, CYSLTR2, DAB2, DBNL, DCLRE1B, DENND3, DENND4B, DHRSX, DMXL2, DNASE1L3, DOCK2, DOK3, DPEP2, DPYD, DRAM1, DSE, DUSP1, E2F3, EBI3, EDEM1, EEIG2, EMILIN2, EPSTI1, ERCC1, ETV3, EVI2B, F13A1, FAM178B, FCER1A, FCER1G, FCGR1A, FCGR2A, FCGR2B, FCGR3A, FCGRT, FCN1, FGD2, FGL2, FGR, FKBP15, FKBP5, FLT3, FOLR2, FOXN2, FPR1, FPR2, FPR3, FTL, FUCA1, GAA, GAL3ST4, GAS7, GCA, GDI2, GFRA2, GIT2, GLA, GLIPR1, GLT1D1, GM2A, GMFG, GNA13, GNGT2, GNPDA1, GNS, GPR137B, GPR183, GPR34, GPR84, GRB2, GRINA, GRN, GZF1, HACD4, HAUS4, HAVCR2, HCK, HCLS1, HEXA, HEXB, HK3, HLA-DMA, HLA-DMB, HLA-DOA, HLA-DPA1, HLA-DPB1, HLA-DQA1, HLA-DQA2, HLA-DQB1, HLA-DQB2, HLA-DRA, HLA-DRB1, HLA-DRB5, HNMT, HSPBAP1, IDO1, IER5, IFI30, IFNGR1, IGFLR1, IGSF21, IGSF6, IL18BP, IL1B, IL23A, IL4I1, INHBA, INSIG1, IRAK3, IRF5, ITGAM, ITGAX, ITGB2, ITPR2, JAML, JARID2, JAZF1, KBTBD8, KCNK13, KDM6B, KIAA0930, KMO, KYNU, LACC1, LAMP3, LAMTOR1, LAMTOR4, LAP3, LAPTM5, LCP2, LGALS2, LGMN, LILRA1, LILRA2, LILRA5, LILRA6, LILRB1, LILRB2, LILRB3, LILRB4, LILRB5, LIMS1, LIPA, LITAF, LPCAT1, LRRC25, LRRK1, LRRK2, LST1, LY86, LY96, LYN, LYVE1, M6PR, MACROH2A1, MALT1, MANBA, MAP3K8, MARCO, MCEMP1, MCL1, MEFV, MERTK, METTL22, MFSD1, MIF4GD, MILR1, MKNK1, MMP12, MMP19, MMP25, MMP9, MNDA, MOB1A, MOB3A, MPEG1, MRC1, MS4A14, MS4A4A, MS4A6A, MS4A7, MSR1, MTMR14, MYCL, MYO5A, MYO9B, NAAA, NAGA, NAIP, NAMPT, NBPF19, NCF1, NCF2, NCF4, NCKAP1L, NETO2, NEU3, NFAM1, NFKB1, NFKBIE, NINJ1, NINJ2, NLRC4, NLRP3, NOD2, NPC2, NPL, NR4A3, NRROS, NSL1, NUP214, NUP62, OAZ1, OGFR, OGFRL1, OLFML2B, OLR1, OSBPL11, OSCAR, OSM, OTOA, OTULINL, P2RX7, P2RY13, P2RY6, PALD1, PARVG, PFKFB3, PHACTR1, PIK3AP1, PIK3R5, PILRA, PLA2G15, PLA2G7, PLAUR, PLB1, PLCB2, PLD3, PLD4, PLEK, PLEKHG2, PLEKHO1, PLXDC2, PLXNC1, PPM1M, PPT1, PRAM1, PSAP, PSENEN, PSTPIP2, PTAFR, PTGS2, PTPRE, PTPRO, PYCARD, QKI, RAB20, RAB31, RAB42, RASSF2, RASSF4, RB1, RCBTB2, RELT, RETN, RGL1, RGS10, RGS18, RHBDF2, RHEB, RHOG, RHOQ, RILPL2, RIN3, RIPK2, RNASE2, RNASE6, RNASET2, RNF13, RNF130, RNF135, RNF149, S100B, SAMHD1, SAT1, SCNM1, SDS, SEC11A, SELENOP, SERPINB8, SERPINB9, SFMBT2, SGK1, SH2B3, SHKBP1, SIGLEC1, SIGLEC10, SIGLEC12, SIGLEC14, SIGLEC7, SIGLEC9, SIRPA, SIRPB1, SLAMF8, SLC11A1, SLC12A9, SLC15A3, SLC16A3, SLC16A6, SLC1A3, SLC24A4, SLC25A19, SLC25A30, SLC31A2, SLC40A1, SLC46A3, SLC6A6, SLC7A7, SLCO2B1, SNN, SNX10, SNX27, SOD2, SPI1, SPP1, SPRED1, SRGAP2, ST3GAL6, ST8SIA4, STAB1, STAC3, STK38L, STX11, STX4, STX6, SUPT4H1, SYK, TANGO2, TBK1, TBXAS1, TCHH, TFEC, TFRC, TGFBI, TGFBR1, THEMIS2, TIFAB, TIGAR, TIPE2, TLR1, TLR2, TLR4, TLR7, TLR8, TMED5, TMEM170B, TMIGD3, TMSB4X, TNF, TNFAIP2, TNFRSF1B, TNFSF13B, TPP1, TREM1, TREM2, TRPM2, TSPAN33, TTYH2, TTYH3, TUBA1B, TWF2, TYMP, TYROBP, UBA52, UBE2E2, UNC93B1, USF2, VASH1, VASP, VAV1, VMA21, VMO1, VOPP1, VSIG4, VSIR, VSTM1, WAS, WDR81, WTAP, YIF1B, ZNF267, ZNF385A, ZYX
Column: cd-22-0824_supplementary_table_s2_suppst2.xlsx-20-GeneName
Caption: This table contains marker genes identified in each cluster of cells  Click here for additional data file

Genes (88): A4GNT, ANKRD22, ARSD, ART3, BPIFB1, C1GALT1, CAPN6, CAPZA3, CCDC169, CCDC60, CCNI2, CDK6, CELF5, CEP85L, CGREF1, COL11A2, CPD, CRIPTO, CXCL3, DBR1, DCHS2, DDOST, DZIP1L, ENAH, ENC1, ENTREP1, ERGIC3, ETV5, FBP2, FGF20, FGFRL1, FLRT3, FMOD, FUT9, GATM, GLB1, GOLM1, HABP2, HTR2B, JTB, KANK4, LGR5, LYZ, MECOM, MMEL1, MMP1, MT-ND3, MUC6, MYMX, NUS1, ORM2, PAPSS1, PF4, PHKG1, PIK3C2G, PRKCI, PRSS33, PWWP3B, PXYLP1, RALGAPA2, ROR1, SHANK2, SHISA2, SHISA6, SLC12A2, SLC13A3, SLC9A4, SOX9, SPMIP11, STEAP1, STEAP2, STK32B, SUMF2, TACR2, TLCD3A, TMEM101, TMEM123, TMEM52, TMEM97, TMEM98, TMPRSS3, TMPRSS5, TMTC4, TPT1, UBQLN4, ZBED3, ZDHHC16, ZDHHC9
Column: cd-22-0824_supplementary_table_s2_suppst2.xlsx-21-GeneName
Caption: This table contains marker genes identified in each cluster of cells  Click here for additional data file

Genes (98): BMERB1, C12orf75, C8A, CAPS, CES1, CGA, CHGB, CIROZ, CLTRN, CPE, CRTC1, CRYGC, CTBS, CYP4F3, DDIT3, DIPK2A, DIRAS3, DMKN, DTNA, EFCAB6, ELP4, ERO1B, FAM20B, FFAR2, FGFBP3, FHAD1, FOCAD, FOXB1, FYB2, GAST, GC, GCLM, GHRH, GLIS3, GNG4, GUCY2C, GXYLT1, H2BC21, HAP1, HECTD4, IMMP1L, KCNJ6, KCNK16, KCNK17, KCNMA1, KIAA0319, KLB, KRT10, KRTDAP, LDAF1, LRP4, MAP2K6, MGAM, MORN2, MOSMO, MRLN, MSMB, MYH10, NENF, NKX6-3, ONECUT3, PAM, PARM1, PAX6, PDK3, PEMT, POLR3K, PROC, QPCT, RFX6, RGS7, RNF34, SCG3, SCG5, SCGB2A1, SERGEF, SHISAL2B, SLC2A13, SLC30A9, SLC38A3, SND1, SORL1, SPAG5, SSTR2, SUCNR1, SUSD4, SYT1, SYT7, TMEM190, TMEM231, TMEM59, TMPRSS6, TSPAN2, TTC32, TUSC3, UCN3, VNN2, VPS41
Column: cd-22-0824_supplementary_table_s2_suppst2.xlsx-22-GeneName
Caption: This table contains marker genes identified in each cluster of cells  Click here for additional data file

Genes (283): ABCB8, ABCC4, ACSL4, ADAM12, ADCYAP1, ADGRE2, ADRB2, AKAP5, ALDH5A1, ALOX5, ALOX5AP, ALS2, AMHR2, ANKRD28, APOBR, ARHGAP18, ARHGEF40, ARHGEF6, ARL6IP5, ARMCX3, ARMH1, ASAH1, ATG16L2, ATP10A, ATP1A4, ATP6V0A2, ATP6V1F, ATXN1, BABAM2, BATF, BCAS2, BET1L, BEX4, BHLHE40, BIRC2, BIRC3, BLVRA, BMP2K, BTK, C17orf107, C19orf81, C21orf91, C2orf76, CALB2, CAMLG, CAPG, CATSPER1, CD200R1, CD33, CD44, CD69, CD82, CD84, CD9, CDK15, CLIC1, CLK1, CLNK, CMA1, CNIH1, CNRIP1, CPA3, CPM, CRBN, CRLF2, CSF1, CSF2RB, CTNNBL1, CTR9, CTSG, CTTNBP2, DDIT4, DENND1B, DIP2C, DOCK11, DOK1, DRAP1, DTNBP1, DUSP10, DUSP6, DYNLT5, EDEM2, EEFSEC, EFHC2, EIF5, ELF1, EMP3, ENPP3, ESYT1, EXOSC8, FADS2, FAM24B, FAR2, FAU, FER, FHL3, FHOD1, FOXP1, FXR1, FXYD5, GABPB1, GALC, GAPT, GATA1, GATA2, GBE1, GCSAML, GNPTAB, GPN3, GPR65, GRAP2, H3-3B, HAT1, HAX1, HDC, HEATR6, HIF1A, HLTF, HOMER3, HPGDS, HS3ST1, HS6ST1, HTRA2, IL18R1, IL1RAPL1, IL33R, IL4R, IL5RA, INKA1, JAKMIP2, KIAA1549, KIF20B, KIT, KLRG1, KRT1, L3MBTL3, LACTB, LAIR1, LAPTM4A, LAT2, LAX1, LEO1, LIF, LMNA, LMO4, LMOD3, LPCAT2, LRRC37A2, LSM2, LTC4S, LYL1, LYST, MACIR, MAG, MAN2A2, MAPK1, MAPRE1, METTL21A, MITF, MLLT1, MPIG6B, MS4A2, MYADM, MYB, NDEL1, NEU1, NFE2L3, NFKBIA, NFKBIZ, NMT2, NPRL2, NSMCE1, NTRK1, OSBPL8, P2RX1, P2RY14, PAK1, PCMT1, PCYOX1L, PDCD1LG2, PFDN5, PHF20, PIK3R6, PLIN2, PLK3, POLR1F, PPP1R15A, PRDX6, PRIM2, PRKD3, PRKX, PRMT2, PTMA, PTPN6, PVALB, RAB27B, RAB32, RAB33A, RAB37, RAB44, RARA, RASA3, RASGEF1B, RASGRP4, RBMX, RBMX2, RENBP, RGS1, RGS13, RGS2, RHBDD2, RHEX, RNASEK, RPL34, RPL36AL, RPS6KA5, RSL24D1, RSRC1, RTF2, SAMSN1, SDCBP, SELENOK, SENP5, SERP2, SFR1, SFT2D1, SIGLEC6, SIGLEC8, SKIL, SLC18A2, SLC26A2, SLC43A3, SLC45A3, SLC8A3, SMIM1, SMYD3, SOCS1, SON, SRGN, ST3GAL3, ST8SIA1, ST8SIA6, STAP1, STXBP6, SVOPL, SYF2, TAL1, TAOK3, TDRD3, TESPA1, THAP2, TM6SF1, TMEM233, TMEM44, TMEM91, TNFRSF9, TNIK, TNNI2, TPSAB1, TPSB2, TPSD1, TPST2, TRAPPC2B, TRMT1, TSPAN32, TUBA1A, USPL1, UTS2, VCF2, VIM, VWA5A, VWC2, WDR83OS, ZBTB32, ZBTB48, ZEB2, ZFAND1, ZNF175, ZNF439, ZNF462, ZNF48, ZNF844, ZSCAN26
Column: cd-22-0824_supplementary_table_s2_suppst2.xlsx-23-GeneName
Caption: This table contains marker genes identified in each cluster of cells  Click here for additional data file

Genes (114): ABCA4, ACSS2, ADCY6, AKAP9, ANO7, ANXA13, ARCN1, ASPH, ATOH1, ATP2C2, BCAS1, BPNT2, C12orf57, C9orf152, CANT1, CCDC22, CDC25B, CDC42EP5, CLCA1, CMIP, COPB2, COPE, CRACR2A, CREB3L1, DMPK, DNAJC10, DYRK2, DYRK4, ERGIC1, F3, FCGBP, FRMD3, GALK2, GALNT12, GALNT3, GALNT5, GALNT8, GFPT1, GFUS, GMDS, GMPPA, GNE, GNPNAT1, GPR153, GSN, HDLBP, HEPH, HES6, HMG20B, HPCAL1, HSD11B2, ITLN1, KCNK6, KDELR3, KIAA0319L, KLF4, KLK1, KRT18, LARP1B, LGALS4, LRRC26, LRRC31, MAGED1, MAST2, MB, MGLL, MIA3, MICAL1, MLLT3, MOGS, MUC2, NEDD4L, PAWR, PGM3, PIERCE2, PREB, PRKCA, PRRC1, RAB3D, RABAC1, RAP1GAP, REG4, REP15, ROCK2, RORC, SCNN1A, SEC24D, SEC31A, SEC61A1, SFI1, SH3BGRL3, SLC35A2, SLC50A1, SLC9D1, SMIM31, SPDEF, SPINK4, ST6GALNAC1, STARD4, STT3A, SYNGR2, TCEA3, TFF3, TM9SF2, TMEM168, TMEM258, TPD52, TRAM2, TRIQK, TRPT1, WNK2, XPNPEP1, ZG16, ZNF703
Column: cd-22-0824_supplementary_table_s2_suppst2.xlsx-25-GeneName
Caption: This table contains marker genes identified in each cluster of cells  Click here for additional data file

Paper: PMC10236154 (part 6 of 7)
